Paper: PMC8994180
Gene lists read by software from the paper's tables and supplementary files (Rummagene). Names were converted to human gene symbols, whatever the organism studied; row order is not kept.

Column: 12903_2022_2150_MOESM2_ESM.docx-1-Gene_ID
Caption: and these DEMis were subsequently assessed. All ten DEMis are presented in Additional file **2**  Additional file 2. Key DEMis accessed from GSE54710 and GSE16134
Genes (19): KRT2 ABCA12 CLDN20 MAMDC2 SLC16A9 AADAC ATP6V1C2 LCE2B FLG FLG2 DSC1 NPR3 BPIFC NEFL SLC27A6 CALML5 EPCAM ELOVL4 RORA

Column: 12903_2022_2150_MOESM2_ESM.docx-1-Gene_ID_1
Caption: and these DEMis were subsequently assessed. All ten DEMis are presented in Additional file **2**  Additional file 2. Key DEMis accessed from GSE54710 and GSE16134
Genes (16): CXCL6 CYTIP TENT5C LAX1 CD27 IGK TNFRSF17 CXCL1 IGLL5 SLAMF7 CHST2 CD79A SPAG4 MZB1 CPNE5 CXCR4

Column: 12903_2022_Article_2150.nxml--Node_name
Caption: Five TFs were predicted to regulate DEMs by iRegulon analysis, including SPI**1**  Top 10 nodes with higher degree in transcription factor–mRNA regulatory networkRASGRP3MEF2CLCP1RGS2TRIB1IRF4LYNDUSP5MMP9HSD11B1
Genes (10): HSD11B1 DUSP5 LYN TRIB1 IRF4 RGS2 LCP1 MMP9 RASGRP3 MEF2C
